Paper: PMC11434780
Gene lists read by software from the paper's tables and supplementary files (Rummagene). Names were converted to human gene symbols, whatever the organism studied; row order is not kept.

Column: pathogens-13-00791.nxml-Table_2-GeneSymbol
Genes (31): CSTF2 DDX28 FAM50A GADD45GIP1 HARS2 HNRNPF MCAT MRM3 MRPL11 MRPL13 MRPL14 MRPL15 MRPL22 MRPL30 MRPL4 MRPL42 MRPL43 MRPL45 MRPL51 MRPL52 MRPS23 MRPS28 MRPS5 NGRN PABPC1 PAIP1 PTCD1 RPS26 RPUSD4 TRUB2 ZRANB2
